Source: Rummagene, which extracts columns of genes from supplementary tables. Genes are given as human symbols even where the study used another organism, and not in the table's order.

Genes (12): GNAQ, PRKAR1A, PTEN, NRAS, APC, NF1, GNA11, CDKN2A, BAP1, TP53, KIT, CTNNB1
Column: oyac090_suppl_supplementary_material.docx-1-Genes
Caption: cohort and compared it with the UV LPMel cohort, the trends stayed the same (**Supplementary Table S2**)  Click here for additional data file

Paper: PMC9355815
